Paper: PMC3923219
Source: Rummagene, which extracts columns of genes from supplementary tables. Genes are given as human symbols even where the study used another organism, and not in the table's order.

Column: mmc2.xls-Table_S1-Table_S1_Differential_Gene_Expression_in_GFP-PRDM1_transduced_H9_hESCs
Caption: al., 2004. We found that 1,071 genes were selectively expressed in GFP-PRDM1 vector-transduced cells (**Table S1**)  Table S1. Differential Gene Expression in GFP-PRDM1-Transduced H9 hESCs
Genes (1037): ABCA1 ABCB4 ABCC2 ABCC6 ABCD3 ABCD4 ABCG2 ABHD8 ACADL ACAT1 ACE2 ACKR3 ACOXL ACP3 ACSM3 ACTA2 ACTL6B ACTN3 ACY1 ADAM12 ADAM28 ADAMDEC1 ADAMTS20 ADAMTS5 ADAMTS6 ADAMTS8 ADAMTSL4 ADCY10 ADCYAP1R1 ADGRG6 ADGRL3 ADRA2A ADRB1 AFAP1 AFF4 AICDA AJAP1 AKAP9 AKR1B10 AKR1D1 ALAD ALDH1A1 ALOX12 AMBN AMOT ANGPT1 ANGPT2 ANKRD1 ANKRD55 ANKRD6 ANXA1 ANXA10 ANXA9 AOX1 AP3B2 APOA2 AQP1 AQP3 ARAP2 ARC ARHGAP15 ARHGAP29 ARHGDIB ARL15 ARNT ARSJ ARSL ART3 ART4 ASCL1 ASIP ASMT ASNS ASTN1 ATG16L1 ATP10B ATP10D ATP11B ATP12A ATP1A3 ATP2C2 ATP5F1A ATP5PB ATP6V0A4 ATP7A ATP7B ATP8B3 ATXN1 B3GALT1 B4GALT1 BAALC BBS1 BCL10 BDKRB2 BEST2 BFSP2 BHLHE40 BHMT BIN2 BLNK BMP5 BMP8A BNC1 BRDT BTN3A1 BTN3A2 BTN3A3 C5 C5AR2 C8A CA3 CABP1 CACNA2D3 CALB1 CAMK1G CAMK2N1 CAPN11 CAPN6 CASP8AP2 CASQ1 CASQ2 CCDC121 CCDC69 CCDC81 CCDC88A CCDC92 CCL17 CCL7 CCNA1 CCNE2 CCNG2 CCR1 CCR10 CCR7 CD177 CD1A CD1D CD200 CD302 CD36 CD3E CD40 CD48 CD69 CD93 CDA CDH10 CDH11 CDH12 CDH17 CDH26 CDH5 CDH9 CDK5R1 CDK5R2 CDKAL1 CDKN1C CDKN2C CDX1 CEACAM1 CEBPA CEBPD CEMIP CER1 CFAP44 CGA CGNL1 CH25H CHGA CHI3L1 CHI3L2 CHP2 CHRM5 CHST8 CKMT2 CLC CLCN5 CLDN16 CLEC1A CLEC1B CLEC2B CLEC4D CLGN CLIC3 CLN3 CLSTN2 CMKLR2 CNNM1 CNTN1 COBLL1 COL14A1 COL15A1 COL2A1 COL3A1 COL5A1 COL6A3 COL8A2 CPEB1 CPEB3 CPM CPT1A CRH CRHBP CRIP1 CRLF2 CROT CRTC3 CRYBA1 CSF2RA CSF2RB CSF3R CSGALNACT1 CSMD2 CSRNP3 CST2 CST5 CTAG2 CTCFL CTNND2 CUZD1 CX3CL1 CXCL14 CXCL5 CXCL6 CXXC4 CYBRD1 CYP11A1 CYP19A1 CYP1A1 CYP1B1 CYP24A1 CYP39A1 CYP3A43 CYP3A5 CYP3A7 CYRIA DAB2 DACH1 DACH2 DAPK2 DAPP1 DAZL DCLK1 DCN DDX43 DDX60 DENND1C DENND4A DIO2 DIO3 DIRAS2 DIRAS3 DKK3 DLK1 DLX5 DLX6 DMRT3 DNAJC15 DNAJC3 DNMT3L DNTT DOCK9 DPF3 DSC3 DSCAM DSE DST DYNC2LI1 E2F2 EDA EDEM1 EDIL3 EDN1 EDN3 EFNA1 EGFL6 EGR2 EGR3 EGR4 EIF2AK2 EIF2AK3 EIF2B5 EIF3F ELAPOR1 ELAVL2 ELAVL3 ELF4 ELMO1 EMP2 EMX2 EN2 ENC1 ENOX1 ENPEP ENPP4 EPAS1 EPN3 EPYC ESM1 ESRRG ETNPPL EYA1 EYA2 FABP7 FAM110B FAM110D FAM124B FAM149A FAM193B FAM3C FANCC FAS FBXL6 FBXO2 FBXO3 FBXO32 FCAR FCGBP FDPS FGB FGF18 FGF20 FGF21 FGF4 FGF9 FILIP1L FKBP4 FLRT3 FLT3LG FMNL1 FMO1 FMOD FOLR1 FOSB FOXA2 FOXC1 FOXE3 FOXF1 FOXL2 FOXP3 FPGT FRK FRMD4A FUT7 FXYD3 FYB1 GABBR1 GABRA3 GABRA5 GABRB1 GABRB2 GABRG2 GABRG3 GABRP GAL GALNT6 GALR2 GAPDHS GAS2 GAS7 GATA2 GATA3 GATA6 GBP2 GBX2 GCM1 GCM2 GDF10 GDF15 GDF3 GHR GJA4 GJD4 GLIPR1 GLRB GLUD2 GNG11 GNG4 GNGT1 GPC3 GPC5 GPR35 GPR37 GPR50 GPR85 GPR87 GPRC5A GRAMD1C GRAMD2B GREB1L GREM1 GREM2 GRIK1 GRIN2A GRIN2B GRM3 GRM5 GRP GSTA1 GSTM3 GSTT2 GUCY1A1 GUCY1B1 GUCY2F H1-1 H2AC17 H2AC25 H2AJ H2BC15 H2BC3 HAND1 HAPLN1 HCAR3 HCFC2 HCLS1 HESX1 HEY1 HEYL HGF HHAT HIRA HLA-DRB1 HMOX1 HNMT HOPX HOXA1 HOXA2 HOXA3 HOXA6 HOXB2 HOXB7 HOXC13 HP HPCAL1 HPCAL4 HPGD HPSE HRC HSD17B1 HSD17B4 HSPA6 HSPD1 HTR1D HTR1E HTR2C HTR3A HYAL1 HYAL4 ICAM4 IFI16 IFI27 IFI6 IFIT1 IFIT3 IFNA4 IGFBP3 IGFBP7 IL12A IL12RB2 IL15 IL1R1 IL1RAP IL20RA IL36R IL6 IL6R IL6ST IL9 INHA INSL4 INSM1 INSRR INVS IQGAP2 IRAK2 IRF6 IRGC IRX5 ISL1 ITGA2 ITGA8 ITGAM ITGB6 ITPRID2 JUP KALRN KAT2B KCNB1 KCNB2 KCND2 KCND3 KCNJ13 KCNJ2 KCNJ6 KCNK13 KCNN4 KCNS1 KCNV1 KCTD12 KHDRBS3 KIF25 KIR2DL5A KIR3DL3 KISS1 KLF5 KLHL4 KLHL41 KLK6 KRT1 KRT16 KRT17 KRT23 KRT3 KRT4 KYNU LAIR2 LAMA4 LAMB3 LAMC2 LAMP3 LARGE1 LCP1 LEFTY1 LEFTY2 LGALS13 LGI1 LGSN LHFPL6 LHX2 LILRA2 LIM2 LIN7A LIPG LMO1 LONRF3 LOX LPAR3 LPCAT2 LPL LRP1B LRP2 LRRC2 LRRC32 LRRC8B LSAMP LUM LUZP2 LY6E LY75 MAF MAGEA11 MAGEA4 MAGEB3 MAK MAL MAN1A1 MAN1A2 MAOA MARF1 MATCAP2 MATN3 MBD2 MBNL2 MBNL3 MCF2L MCM9 MDFIC ME3 MEF2C MEFV MEIS1 MEIS2 MEOX1 MEP1A METTL5 MFAP5 MFSD6 MGAT4A MGAT4C MGLL MGST3 MITF MMP1 MMP14 MMP28 MMP9 MOBP MOG MPZL1 MPZL2 MRTFB MSI1 MSX2 MTHFD1 MTIF3 MTUS1 MUC4 MXD1 MXRA5 MXRA7 MXRA8 MYBPC2 MYH2 MYH6 MYLK3 MYO7A MYOF NABP1 NAIP NAT8 NCKAP1 NDP NDRG1 NDST3 NEDD9 NEIL1 NEURL1 NEUROD6 NEUROG1 NEUROG2 NLGN1 NNMT NOP16 NOS2 NOX1 NPC1 NPPB NPPC NPR1 NPTX1 NPY5R NR2F1 NR2F2 NR4A2 NR5A2 NRAP NRP1 NRXN1 NTRK2 NUCB2 NUP43 NUP54 NUPR1 NXPE4 NXPH4 NXT2 OBI1 ODAD2 ODAM OLA1 OLAH OLFML1 OLIG2 OLR1 ONECUT1 OPN3 ORM1 OSR2 OTOR OTUB2 OVOL1 OVOL2 P2RY1 P2RY6 PADI3 PAGE1 PAGE4 PAK6 PAPPA2 PAQR5 PARL PAX5 PAX6 PAX7 PCCA PCCB PCDH17 PCDH9 PCDHB13 PCDHB16 PCDHB6 PCDHB8 PCSK1 PDE12 PDE3A PDGFC PDLIM3 PDYN PDZRN4 PENK PER3 PEX26 PFKP PGF PGK2 PGM5 PHYHIP PID1 PIK3C2G PIK3R3 PITX1 PITX2 PKNOX2 PLA2G1B PLA2G4A PLA2G7 PLAAT5 PLAGL1 PLAT PLD1 PLEKHA6 PLEKHH3 PLPPR4 PLSCR4 PLXNA2 PMCH PMP22 PNOC POLR2A POLR3G POPDC2 POPDC3 POU2F3 POU3F2 POU4F2 PPARD PPARG PPFIA4 PPM1E PPP1R14C PPP1R16B PPP3CC PPP4R4 PPY PRDM16 PREX2 PRKCH PRLR PRMT8 PROC PRR4 PRSS1 PRSS12 PRSS2 PRSS23 PSMB8 PSMB9 PSMD6 PSTPIP2 PTBP2 PTGER2 PTGS1 PTGS2 PTH1R PTH2R PTHLH PTK6 PTN PTPN21 PTPRM PTPRO PTTG2 PTX3 PURG PYGO1 RAB17 RAB33A RAB40AL RAC2 RAET1E RALYL RAP1GAP RARRES1 RASL11B RASSF9 RDH8 REEP1 REG1A RELN REN RFX1 RGS1 RGS13 RGS16 RGS4 RGSL1 RHO RHOBTB3 RIT2 RNF128 RNF32 RORC RRAD RREB1 RRP8 RTN1 RUNDC3B RXYLT1 RYR2 S100A11 S100A5 S100A6 S100A7 S100A9 S100P S100Z S1PR1 SAMHD1 SC5D SCN11A SCN3A SCN9A SCNN1G SCRG1 SDHD SDS SEC61A1 SECTM1 SEMA3C SEMA3E SEMG1 SEPTIN7 SERPINA3 SERPINA6 SERPINB2 SERPINB3 SERPINB7 SERPINB8 SERPINE2 SERTAD4 SFTPD SGCG SGPP1 SH2D3C SH2D4A SH3GL2 SH3GL3 SH3PXD2A SH3TC1 SIGLEC8 SIRT2 SIX3 SKAP2 SLC12A3 SLC13A2 SLC15A1 SLC16A4 SLC16A6 SLC16A7 SLC17A6 SLC18A2 SLC19A3 SLC1A6 SLC22A11 SLC22A3 SLC22A5 SLC25A16 SLC25A24 SLC25A4 SLC27A6 SLC28A3 SLC2A1 SLC34A2 SLC35F5 SLC39A2 SLC46A3 SLC4A1 SLC4A7 SLC5A7 SLC6A20 SLC7A2 SLC7A7 SLC8A1 SLC9A3 SLC9A7 SLCO5A1 SLIT3 SLITRK5 SLN SMPX SNAI2 SNAP25 SNCAIP SNTG2 SOCS3 SORBS2 SORCS3 SOSTDC1 SOX17 SOX2 SOX9 SP110 SP4 SPARCL1 SPIB SPINK1 SPSB1 SSBP2 SSPN SST SSTR2 SSTR4 ST3GAL1 ST6GALNAC2 ST8SIA3 ST8SIA4 ST8SIA5 STON1 STS STXBP3 STYK1 SULT1C2 SULT2A1 SYNJ1 SYT11 SYT5 TAAR5 TAC3 TACC1 TACR2 TANC2 TBC1D1 TBC1D31 TBX21 TBX3 TCF12 TCF21 TCF7 TCTN2 TENT5A TESPA1 TEX15 TFAP2A TFAP2B TFAP2C TFEB TFF2 TFPI2 TGFB2 TGFBI THAP11 THAP9 THBD THBS1 THBS2 THBS3 THSD7A THTPA TIMM13 TIMP3 TIMP4 TLR3 TLR5 TLR7 TLR8 TM4SF1 TM4SF4 TM4SF5 TMC5 TMEM100 TMEM106C TMEM176A TMEM209 TMEM255A TMEM35A TMEM40 TMEM62 TMPRSS11E TMPRSS4 TNC TNF TNFAIP3 TNFAIP6 TNFRSF1B TNFRSF8 TNFSF11 TNFSF15 TNMD TNN TNNC1 TNNI2 TOX TREM1 TRH TRHDE TRPC3 TRPC4 TSHB TTLL7 TXK TYMP TYRP1 UCP1 UGT1A6 UPK1A USP18 UTP18 VAV1 VCAM1 VEGFC VGLL1 VTCN1 WAS WDR19 WDR37 WFDC1 WHRN WIF1 WNT11 WNT2 WNT5A WNT5B WNT6 WNT7A WNT8B WNT9B XK YBX3 ZBED2 ZDHHC13 ZEB2 ZFHX4 ZFP2 ZFPM2 ZMYM6 ZMYND10 ZNF157 ZNF250 ZNF350 ZNF44 ZNF550 ZNF556 ZNF557 ZNF750 ZNF804A ZNF83 ZPBP
